Paper: PMC11742509
Source: Rummagene, which extracts columns of genes from supplementary tables. Genes are given as human symbols even where the study used another organism, and not in the table's order.

Column: 12931_2025_3105_MOESM2_ESM.docx-0-Gene_name
Genes (7): AEN, ATF3, E2F1, IL1B, IL6, MKI67, RPL13A
